Paper: PMC9122475
Source: Rummagene, which extracts columns of genes from supplementary tables. Genes are given as human symbols even where the study used another organism, and not in the table's order.

Column: mv-v28-57.nxml--Gene
Caption: consensus splice signal of genes. Of these, only five homozygous variants, as listed in **Table 2**  List of homozygous variants identified after filtering the exome sequencing data from patient IV:1 of family MEP68OSTM1TIAM2GPR137SIX6ARHGAP40
Genes (5): ARHGAP40, GPR137, OSTM1, SIX6, TIAM2
